Source: Rummagene, which extracts columns of genes from supplementary tables. Genes are given as human symbols even where the study used another organism, and not in the table's order.

Genes (508): CRLF1, TRAM2, PRDX1, FERMT2, NREP, SOD2, CRYAB, RPL7A, NDUFC1, EIF1AY, PARP1, PDGFA, DNMT1, SERPINE1, TPM2, RBPJ, DKK3, NNMT, CXCL1, CENPU, SLC8A1, ATOH8, TNNT1, RALA, PF4, CRIP2, TNFRSF10D, VAMP5, COX6B1, CDC42EP3, HNRNPA3, FAM177A1, PPP1R15A, CCNA2, DLGAP5, MYH10, GTF2A2, VKORC1, MIS18BP1, MYL6, SH3BGRL3, CXCL8, CCBE1, FBLN1, KIF20B, CKAP2, ADM, IL13RA2, UBB, NR2F1, HMGB2, COX7A2, ALCAM, LASP1, MYF5, CSTB, PRKDC, PBK, HES1, TNNT2, MT1M, HHIP, UBC, MACF1, CBX1, CKS1B, MGP, NCAPD2, COXFA4, MFAP5, FLNA, RBMX, ATF4, PLOD1, SPATS2L, SUB1, CDA, MLPH, ANKRD28, TYMS, BST2, IFITM2, CLDN11, CALM2, EMP1, CXCL3, SAA2, ZNF57, MT-ND6, MT-ATP6, PAPPA, LTBP2, LSP1, ASPM, RBMS1, SNAI2, MYF6, QSOX1, RPS6, CHIC2, SPOCK1, CAV1, CCND2, PLEC, CCT8, IQGAP1, GRPEL1, COL1A2, CTSL, PCDH9, HEY1, GPNMB, AKR1B1, SORBS2, IER3, IFI27, PSAP, EIF5, POU2F2, BRI3, NEK7, DNAJC9, TUBA1B, PTPN14, MARCKSL1, NDUFB5, WASF2, IGFBP2, NAV1, RAD21, TAF9, COA6, IL32, BEX1, KPNB1, CAMK2N1, MYO1C, ITGA10, TNFAIP3, ACTR2, SERINC2, MSI2, CXCL6, UFM1, ATP5MK, HNRNPD, STK17B, VCAN, TMSB15A, HIP1, ATP5MG, CTHRC1, ATP6V0D1, ZBTB16, EPS8, NQO1, GTF2I, PGF, MOCS2, ARL2, CENPE, SEC11C, PPME1, AR, COXFA4L3, PTMA, CCNB2, DDIT3, PLPP3, ANLN, UQCR11, FBN1, COX6C, CELF2, NUCKS1, JAK1, NPC2, DSTN, NDUFS5, S100A11, XPO1, HEYL, MAP1LC3A, GABARAP, RNASEK, EPB41L3, HBEGF, SIX1, REEP5, PRC1, DNAJB9, NDUFA1, PHPT1, CCL20, ADAMTS12, HSPG2, MYL9, MAP2K3, ATP13A3, SPHK1, TOP2A, PTGER2, POLR2L, DDIT4, TMPO, KNL1, HMGB1, CXXC5, HLA-B, TUBB3, UHRF1, SAT1, IGFBP5, SCG5, KNOP1, HNRNPU, ESF1, MXRA8, PPDPF, STC1, CSNK2B, ODC1, CHMP5, KHDRBS1, MT-ND5, FTH1, MT1E, PTTG1, DNAJB4, BGN, RHOC, SMC4, MOK, PPIF, RNF181, CUTA, NRG1, HIGD1A, NOP10, FKBP1A, H1-5, CSF3, UQCRQ, ASAP2, POMP, KRTAP2-3, HNRNPR, ATP5IF1, CLMP, LMNB1, MME, KRT7, MYL12B, GAS1, PRDX6, LUM, CDKN3, NEDD8, ATP6V1C1, HSPB3, EDN1, RPS26, CCNB1, MCM7, CAPG, TRIM55, SDCBP, CXCL5, MPC2, SSRP1, PHLDA2, RRM1, RRBP1, SOD1, CALD1, COL3A1, ID1, SERINC1, CARHSP1, TNNC1, UGP2, TIMP3, CAVIN4, TUBB, DHFR, FGF2, NUSAP1, UPP1, NDUFV3, ATP6V1F, FN1, RPL3, LMNA, SKP1, COL5A2, CAVIN3, TACC1, ARHGAP29, NAP1L1, DEK, EZR, SAP18, VAT1, GLUL, MCOLN1, TAF13, IL6, SPDL1, MCM3, MAP3K7CL, SMC2, CALU, CBX5, CENPF, TSC22D3, TNFSF4, ATP6V1G1, COX6A1, MKI67, SRP14, CDK1, PDLIM3, TACC3, FSCN1, IL1B, BIRC5, YPEL5, LRP1, NPTX2, CLTB, ELOC, PRNP, MGLL, SBDS, NFIC, GREM1, MMP1, COX7A2L, XRCC5, ACTG1, APEX1, NAMPT, MT2A, UBL5, SGO2, MAT2A, ATOX1, H2AZ2, CHST2, P4HA1, SEC31A, TXNRD1, AHNAK, VIM, LAMA2, TUBA1A, CCDC88A, TLN1, SLC38A2, TGM2, PCLAF, MARCKS, DKK1, TGFBI, PLXNA2, ENPP1, ATP2B1, PLIN3, CXCL2, TMSB4X, TRAM1, CYCS, FUS, LMO7, MXRA7, LOX, MT-ND3, B2M, MGST1, IFRD1, C12orf57, RNF114, TNNI1, IL7R, LOXL1, RHEB, ATP6V0B, INHBA, TTC3, GNAI2, MYOD1, CNN3, DTYMK, SAA1, C1GALT1, C3, THY1, CHCHD2, ARF4, PDLIM1, BRK1, NASP, PMAIP1, STEAP1, ANGPTL4, GALNT1, GABARAPL2, MAP3K5, ATP6V0C, HP1BP3, MMP3, SPON2, COL6A3, SEC22B, CDH4, HERPUD1, CES1, OPTN, ITM2B, S100A4, TAGLN, ROMO1, RAPSN, ENAH, UBE2C, ANXA2, HELLS, OGFRL1, TXNIP, SLC38A1, STMN1, SLC20A1, CLSPN, TNFRSF11B, SOX4, TBCA, LY6K, IGF2BP2, ATP5MF, MYL12A, TIMM13, ATP6V0E1, RDX, PADI2, MAP1LC3B, HNRNPM, PNP, PFDN2, TK1, CDK2AP1, SQSTM1, SEC61G, FKBP5, RRM2, HMGN1, MRC2, RIT1, TPX2, ATP6V1D, JPT1, NDUFA2, SELENOK, PTS, UBE2B, ARHGEF28, NDUFB3, CKB, ZMYND8, RPL10A, SLC3A2, CKAP4, HMGB3, EPB41L2, OLFML3, MAFF, PTMS, CD99, UCHL1, MIOS, MRPL33, SERPINE2, TNFAIP2, ASS1, POSTN, HMMR, RAB9A, ANAPC13, SULF1, RHOBTB3, ASAH1, NGFR, ID3, TPM4, MT-CO3, NFKBIZ, KLF9, TSC22D1, ATF3, ZFP36L1, HIF1A, TRAPPC4, H4C3, COX7B, DYNLRB1, COL1A1, USP1, CENPW, SRGN
Column: 41467_2023_39663_MOESM3_ESM.xlsx-Merge_DEGs_FC-Gene
Caption: RNA sequencing (scRNAseq) technology to identify the distinct transcriptional profile in cellular subpopulations of DM**1**  Supplementary Data 1

Paper: PMC10356779
